Paper: PMC12483981
Source: Rummagene, which extracts columns of genes from supplementary tables. Genes are given as human symbols even where the study used another organism, and not in the table's order.

Column: PBI-23-4228-s001.xlsx-9-Supplementary_Table_S9
Genes (6): BAG6, C6orf47, CLIC1, GPANK1, MSH5, PRB3
